Paper: PMC5877622
Gene lists read by software from the paper's tables and supplementary files (Rummagene). Names were converted to human gene symbols, whatever the organism studied; row order is not kept.

Column: ijms-19-00761.nxml--Protein_Name
Caption: shock proteins (Table 3), neutrophil and leukocytes associated factors (Table 4), extracellular matrix proteins (**Table 5**)  Extracellular matrix proteins in wound fluidsFGAFGBFGGFGA2FGGACOL1A1COL1A2COL5A1COL6A1FCN-1LUMVTNOLFM4COMP2LGALS3VASP
Genes (14): CFH, C3, C4B, C8G, CFHR2, C1QC, C9, C1QB, C5, CFB, C1RL, C6, CFI, C1S

Column: ijms-19-00761.nxml--Acronym
Genes (12): OLFM4, FGB, COL6A1, VTN, COL5A1, COL1A1, LUM, FGG, LGALS3, FGA, COL1A2, VASP
